Gene lists read by software from the paper's tables and supplementary files (Rummagene). Names were converted to human gene symbols, whatever the organism studied; row order is not kept.

Genes (16): ADH1B ADH4 ADH5 ANKK1 BCAT2 BDNF BRD3 CAD DRD2 EIF4E MTTP NSF PDE4B PSMC3 RFC1 RHOA
Column: NIHMS1585622-supplement-1585622_Supp_Tab1-16.xlsx-STable5_gene_x_drug-Supplementary_Table_5_Drug-gene_interaction
Caption: We detected 24 risk variants in 23 loci in this intermediary meta-analysis (Figure 2a, **Supplementary Table 1**)

Genes (35): ADH1A ADH1B ADH4 ADH5 ANKK1 ATRAID BABAM2 C1QTNF4 CADM2 DRD2 EMILIN1 FAM180B FUT2 GPN1 IZUMO1 KRTCAP3 MAMSTR MTCH2 MYBPC3 NDUFS3 NNMT NRBP1 NTN5 NUP160 PPM1G PPP1R13B PSMC3 RAPSN RASIP1 RFC1 SACK1E SLC39A13 SNX17 UCN WDR19
Column: NIHMS1585622-supplement-1585622_Supp_Tab1-16.xlsx-STable10_SprediXcan-Unnamed_3
Caption: We detected 24 risk variants in 23 loci in this intermediary meta-analysis (Figure 2a, **Supplementary Table 1**)

Genes (27): ADH1B ADH4 ADH5 BABAM2 C1QTNF4 CST7 DAPP1 DRD2 EMILIN1 FAM180B FNDC4 FUT2 GCKR GPN1 KRTCAP3 MAMSTR MTCH2 NDUFS3 NNMT NRBP1 NTN5 PPM1G PSMC3 RFC1 SLC39A13 SNX17 TRIM54
Column: NIHMS1585622-supplement-1585622_Supp_Tab1-16.xlsx-STable11_SMultiXcan-Unnamed_1
Caption: We detected 24 risk variants in 23 loci in this intermediary meta-analysis (Figure 2a, **Supplementary Table 1**)

Paper: PMC7485556
